Source: Rummagene, which extracts columns of genes from supplementary tables. Genes are given as human symbols even where the study used another organism, and not in the table's order.

Genes (5): EEF1G GABRQ GPI MAPT PSMA5
Column: 1471-2164-11-73-S1.XLS-GST_Gene_Family_in_Rice-Additional_file_1_GST_gene_family_in_rice
Caption: in Arabidopsis, maize and soybean [5,6]. Soranzo et al [7] reported the presence of 6**1**  Additional file 1GST gene family in rice. The gene name, locus ID, open reading frame length, protein length and chromosomal location of all the 79 GST genes are given  Click here for file

Paper: PMC2825235
